Paper: PMC3082247
Source: Rummagene, which extracts columns of genes from supplementary tables. Genes are given as human symbols even where the study used another organism, and not in the table's order.

Column: 1471-2164-12-173-S5.XLSX-Table1_AsProbeSets-Additional_File_5_Genes_with_enriched_transcription_factor_binding_sites
Caption: significant enrichment for the following two transcription factors: EF2 transcription factor (E2F) (p < 0.01**5**)  Additional file 5Genes with enriched transcription factor binding sites. Metal-modulated genes and their predicted transcription factors are listed  Click here for file
Genes (13): DR1, ST3GAL1, DTX1, TMSB10, KRT16, PGRMC1, HSD17B8, NRG4, CHAD, LRP11, METTL1, TINAGL1, G3BP2

Column: 1471-2164-12-173-S1.XLSX-Table1_AsProbeSets-Unnamed_1
Caption: exposed to either arsenic (sodium arsenite) or cadmium (cadmium chloride) at low, equimolar doses (0.**1**)  Additional file 1Arsenic-modulated genes. Additional File 1 lists all 74 probesets (62 genes) that showed significantly altered transcript levels resulting from arsenic exposure (0.1 μM for 24 hours). Corresponding gene symbols, reference sequences IDs, and fold changes are included  Click here for file
Genes (57): C12orf57, IL1RN, METTL1, HES1, ZNF624, DHX57, SERPINB8, MOB1B, LRP11, COPS9, NRG4, ACSL1, ULK4, MAPK8IP3, DR1, FCRLB, DNAJB5, ANKRD13A, CNR2, ALDH1L1, TMSB10, EEF2KMT, UBL4A, LYRM2, NOLC1, DLGAP4, PHF7, PGRMC1, OCIAD1, STARD10, CLN8, MEX3B, PIGH, CEP97, AGO2, NPBWR2, G3BP2, CZIB, PIGO, MALSU1, RALGAPB, BMERB1, NCKAP1L, TRMU, LY6G6C, RGL4, CXorf38, FSCN3, STARD9, FUBP3, MRPL18, KRT6A, POTEB, CFAP61, OR6J1, CALN1, RPL23A

Column: 1471-2164-12-173-S3.XLSX-Table3_NetworkProteins-Additional_File_3_Gene_products_in_networks
Caption: of the 62 differentially expressed genes were eligible for network generation (see Additional File **3**)  Additional file 3Gene products in networks. Additional File 3 lists all of the proteins contained within the arsenic and cadmium-induced interactomes. Each protein is listed as either directly altered resulting from arsenic or cadmium exposure or associated with the directly altered transcripts. Also, proteins that are cancer-related are identified  Click here for file
Genes (215): SLC25A3, NUDT18, TACR1, NR3C1, TAF1D, CCNB1IP1, IREB2, CNP, IFNG, KRT6A, RNF11, HSD17B8, DPM2, TCOF1, TGFB1, LAMP3, MTPN, DLGAP5, TRAF3IP2, MYC, NDUFA7, MEX3B, RNASEL, ADCY6, LRP11, VHL, RGL4, TAOK3, ALPL, SLC27A1, DSPP, LIN28A, MYCBP2, RARRES1, PLAA, CSNK2A1, POLB, TP53, ENTPD1, MICU1, GADD45A, HJURP, GRHPR, EDAR, NCKAP1L, BIRC3, CEP97, TRIM22, ARRB1, CNR2, HSP90AA1, ANKRD13A, CAPN1, TNFRSF12A, KRT16, PIGQ, GFOD2, UBL4A, ZRANB1, S100A2, AP1G1, AFAP1L2, AGO2, PLN, MST1, ZNF232, RIPK4, TRAIP, MAPK1, G3BP2, ACSL1, ORM2, CD151, MED18, TNF, CTLA4, UBE2D3, STMN4, DRD5, ATP2A1, IL1RN, ORM1, ST3GAL1, PIGH, PNKP, TRPC4AP, IFITM3, FURIN, PGRMC1, ZNF624, NCS1, NOLC1, F7, MAPK3, MTHFS, GGA1, CCDC25, OR2B11, PLA2G6, RUVBL2, ALDH1L1, OAS2, DNAJB5, GJB2, SLC2A4, GJB6, GTF2B, ADCY5, EEF2KMT, PEG3, TIFA, TMED9, PIGC, APH1B, RALGAPB, TRAF2, NAMPT, LCN8, UBE2V1, PLA2G12B, UBE2N, NCSTN, RBMS2, UBA7, ACOT8, NUP98, COXFA4, PSME3, APIP, KCNJ4, EGFR, GNMT, UBD, PIGO, STARD9, TMSB10, NEK2, TTC4, TNS4, DTX1, BID, MAPK8IP3, NFE2L2, HCK, DR1, HNF4A, SLC25A5, LYSMD2, TINAGL1, BIK, SERPINB8, MAP4K2, PIGA, ALB, TAC4, MAP3K3, CYB5R5, RALB, LGALS9, DTX2, TNFRSF19, DLGAP4, ITPK1, TRAF6, MOB1B, ZBTB43, BCAS1, UBC, OLIG2, LONRF1, GDI1, IGF1, LCN2, ERVW-1, ONECUT1, LIN7C, IPO8, TNFRSF1A, ITGB1, PIGP, SRC, TNFSF11, CTSS, IFIT3, RAB6B, RNF126, MRPL28, IL32, KCND2, TNFRSF11A, RPS27, SCAMP1, ALOXE3, SYNRG, STARD10, RTF1, CCP110, RBP4, OASL, VCL, HES1, CCN4, TXNDC17, AGT, NRG4, SFRP1, PISD, MDM2, KCNJ2, UBE2L3, METTL1, TNFRSF18, TRIP6, MRPL18, IFIT5

Column: 1471-2164-12-173-S2.XLSX-Table2_CdProbeSets-Unnamed_1
Caption: arsenic (sodium arsenite) or cadmium (cadmium chloride) at low, equimolar doses (0.1 μM) for **2**  Additional file 2Cadmium-modulated genes. Additional File 2 lists all 135 probesets (105 genes) that showed significantly altered transcript levels resulting from cadmium exposure (0.1 μM for 24 hours). Corresponding gene symbols, reference sequences, and fold changes are included  Click here for file
Genes (99): TINAGL1, TNS4, SPEM1, OR2B11, CRYBA4, TIPE3, CHAD, SYNRG, TMPRSS9, ZNG1A, RBMS2, KRT16, OR1D2, MTHFS, SPON2, PIERCE1, BID, GJB6, IFITM3, SLC49A3, LCN2, PISD, BCL2L15, MED18, ATP2A1, TAF1D, SIGLEC16, LRTOMT, METTL25, OCA2, RPS24, ASTN2, GMPR, ERVW-1, APH1B, PGLYRP4, ZNF232, ANKRD60, RTF1, CCDC25, PLA2G12B, ADCY5, DNHD1, ALOXE3, MRPL28, CALHM5, LIN28A, LCN8, RBP4, LAMP3, BCAS1, CCNB1IP1, R3HDM4, GLMP, TRIM71, KCNJ2, ST3GAL1, HSD17B8, S100A2, STMN4, SOWAHB, TTC4, CYB5R5, DTX1, RBM43, HJURP, UBE2D3, NUDT18, RNASEL, CCN4, GRHPR, SLC6A7, CALHM6, OR52R1, VN1R2, NUP98, FER, CD151, ZRANB1, MCPH1, RBMX2, SLC4A8, FGGY, RAB6B, DENND6A, LYSMD2, MICU1, LCE3C, AFAP1L2, TRAF2, LONRF1, ZNF418, ACOT8, SFRP1, SPNS2, GFOD2, NCS1, TAC4, GADD45A
